Paper: PMC13811797
Source: Rummagene, which extracts columns of genes from supplementary tables. Genes are given as human symbols even where the study used another organism, and not in the table's order.

Column: ADVS-9999-e78643-s001.docx-1-Gene_name
Genes (31): AHCY, AIFM1, APBB1IP, BCL2, BHMT, CASP3, CASP7, CBS, CTH, CYLD, DNMT3A, DNMT3B, DNMT3L, GAMT, GAPDH, GSDMD, IL18, MAT2A, METTL14, METTL3, MIF, MTR, NLRP3, NNMT, PTGS2, RIPK1, SETD2, SLC7A11, TNF, UBR4, WTAP
